Paper: PMC3290800
Gene lists read by software from the paper's tables and supplementary files (Rummagene). Names were converted to human gene symbols, whatever the organism studied; row order is not kept.

Column: CGGR2012-170276.nxml--Gene
Caption: other neurological disorders to predict how these may be playing a role in DS. **Table 1**  A summary of the inflammation-related genes located on chromosome 21CXADRADAMTS1ADAMTS5TIAM1SOD1IFNAR2IFNAR1IFNGR2RIPK4CBSS100BPRMT2
Genes (12): ADAMTS1 ADAMTS5 CBS CXADR IFNAR1 IFNAR2 IFNGR2 PRMT2 RIPK4 S100B SOD1 TIAM1
